Source: Rummagene, which extracts columns of genes from supplementary tables. Genes are given as human symbols even where the study used another organism, and not in the table's order.

Genes (929): MAD1L1 EGR3 CNGB1 FAM124A KDM4B FHL3 GHDC MRAP P2RX3 CEP89 SLC16A10 NSA2 NUMA1 MEGF8 CYP19A1 WDR87 SULT1C2 FKRP BRINP2 ZNF551 ITGB5 HDAC8 GULP1 ANTXR2 BOD1L1 RAD52 PDLIM4 ATXN2 SMOC1 C19orf12 HOXC8 CA5A MCMBP NTRK3 HES2 TAP2 MKI67 AADACL2 WNK2 MYH15 LCMT2 HEMK2 DNAH10 CNKSR3 ZNF852 INTS10 FOXN4 BYSL ABLIM3 PBLD AFF1 LRRFIP1 THOC2 MYLIP ACRBP NCAPG2 GABRG2 CCDC32 SETD9 CPXM2 SERINC2 AAK1 MEPE RYBP STRIP2 GOLGA6A PIWIL1 PPP1R15B SPEM2 MAPK10 HGSNAT GADD45A TBC1D22B NRSN1 AK7 ZNF85 UQCC1 LPL PYGO2 CAMKMT NFIC CHML SPAG6 ST6GALNAC2 U2SURP MT1G VNN1 KCNJ4 SLC67A2 ZNF521 NCKAP1 PDE6C ANAPC11 ABCG1 KCMF1 GDPD1 SHISAL1 ELK4 FBXL17 PCGF5 ENTREP1 PDXDC1 OR7A10 NRXN3 PMS1 SREBF1 INPP4A NECTIN1 SEC63 PRSS2 ADCYAP1R1 HOXB7 P3H3 TERF2 LPIN2 DNPEP PTGS1 PIGC ANKRD53 MRTFA DVL3 C1orf105 UNC5A AAMDC KCND3 PDCD6 FAT1 PRRX1 POLR3E TAS2R14 FBXO28 TRIM27 NEUROG3 DAPK1 SERPINB6 MAPT ZNF503 INTS4 EFNB3 LTBP1 TMPRSS2 ENDOD1 TAGLN2 ABHD12 TM4SF1 TBX10 PSMA3 CEMP1 GK2 RGL3 CAMSAP1 ENTPD6 SLC38A10 NIPAL3 TSGA10IP BLVRA NPAS4 ARID5B MTFR1 CLIC6 KCNMB3 B3GALNT1 TFRC PRDM5 KRTAP13-1 KCNH5 RERE CLDN19 KCNMA1 GPR87 PPM1E SOX11 GLYCTK PBX1 GJA5 SLC9A1 FILIP1L ZNF346 MAGEB2 ACTN2 IFT74 TSPAN4 RUSF1 EGLN3 ZDHHC18 RCC1L BAZ2A RNF11 ARHGEF12 COL22A1 PLK4 KHNYN UCP3 SPIRE2 CLPB JAKMIP3 SPP1 NPAS3 MROH9 SH3BGRL2 FBXL14 IFT80 KDM5A BIRC3 CAPNS2 PIAS4 MTAP SEZ6L CD24 RAPGEF6 DKK3 SLIT2 ZMIZ2 TSFM CRYBB1 RAD51D ZNF48 RAD51 ETNK1 GPR176 SRCAP PLXNB2 SYT1 R3HDM1 CTXN3 PPDPFL KCNQ2 RAB25 ASZ1 METTL8 ARHGAP24 PDAP1 TMEM174 HMGCR CORO1B CCR9 KRT24 ATP23 STK25 VASH1 RAMP1 ADPRHL1 ZNF585A THAP10 H2BC3 NGFR RAB21 PIP4K2B NBPF3 RPLP2 IGFBP7 CPNE6 FAM170B APOA1 GPM6B PTGR3 DSTN PKP4 KLF16 CREG2 SYNJ1 FUS BNIP1 LIPJ TRPC4AP GLRX3 CIB2 KCNT1 ANKS1B DNAAF1 SMOX CHRNA10 ZIC1 TFPI CATSPERT UBASH3B OGFOD1 TEX13A PDGFC CARMIL1 TMEM52 EBF4 PEX3 HAND1 PCDHGC5 C1QTNF12 GATA1 MMAB ANK2 TBX6 B4GALNT1 ELK1 CA12 LANCL2 FAAP20 MLANA RDH11 PGBD1 FGF5 SIX3 ZNF71 PIN4 NPHP3 TRAK1 THBS4 GOSR2 DEFB124 ZFY SVEP1 ARL14EP CKAP2 WTAP CASS4 STARD10 HCFC1 WIF1 SNX12 SLC8B1 WDR1 MFF C21orf58 FITM1 AADAT FAM186A TLR3 SEMA3D TTBK2 ASB10 CYP2C9 RC3H2 PXDC1 ZNF486 GRAPL VPS41 ASB1 DIS3L2 SMAD3 RNPS1 NCS1 TMEM139 EVPLL PTGER3 MGARP PDE5A SLC2A4RG KLHL22 ZFP1 ZNF416 MTUS1 SAYSD1 KLHL17 GPR82 FRMD4A METTL26 CFAP90 PCDHGB6 KRTAP4-9 NGB CPN1 ZNF618 MR1 CRIPT FGF13 FBXO45 IPO13 SPG11 COX7C FOS SPRING1 CAPN9 SYT11 H2AC15 HEATR1 PGK1 GPR34 SAR1A SAMD15 HRH1 FZD1 ANK1 SMDT1 ACKR5 CEP57L1 MIX23 NDUFB2 EEPD1 CDK17 OPRL1 NENF SNX20 ZRANB3 SLC2A8 ADAMTS17 EHF CCDC157 SNAP29 CD7 PPP1R14C TRAP1 ASB4 PDXK PASD1 C2CD2L RNF145 GSTA3 LRRC4C KRT31 LAGE3 LYRM4 SPX POLM PPP1R3E MRPL44 IL40 AP4E1 FSTL4 GDAP1 TF CATSPERG TNFSF4 SOCS1 ATF6 UFSP1 GH1 DMRT3 EPX IFNB1 MED17 MYLK LRGUK LYG2 CDCP1 VSTM2A SOX1 LRRC59 ST6GALNAC4 SYNJ2 MRPL41 FDX2 CIMIP2B PMCH PAK4 ELF5 APC DBH AGBL5 NFIA PTK2B GRID2 AGER KRT2 EPB41L4B KRT73 ESR2 ARHGAP18 SLC4A4 PKN2 RNF130 CASP2 HOXB8 SRD5A1 PODXL FBN2 DSG2 ODAD1 SPATA7 PROSER2 TMEM132A EGFR ITGA8 SLC25A14 RHCG ONECUT2 PSD3 CPEB4 FBXO2 ZNF780B CASQ2 FAM110C TCL1B PYDC1 TM6SF2 TIMM22 LAMC2 MEOX2 OCRL COL4A3 ATAT1 MSANTD3 SLC26A6 NPVF NDUFA10 SPATA32 SLC4A9 WFDC1 PEX5 TPRA1 BMP5 ACSL6 RGS12 C2CD3 HTR2A HOXA13 OR1D2 CMTM3 DHRS2 PRKX MAN2C1 SIRAL1 CCDC150 CDC25C SNCA AGRN INTS1 ATP11A NAB2 LAMA4 FHL1 EPHA1 SH3GL2 DHX57 MRPL4 HLA-DOA HECA ABHD6 JSRP1 RSPH6A CAMK2G SNAI1 ASCC3 ACOT8 SKIL OLIG1 KCNT2 EPS15L1 EMC3 HRH2 TCF12 TMEM273 TSPAN2 FOLR1 SMAD4 FABP7 TRIM66 LAYN BEND2 RARG FLT4 COPG2 PTPRB CD8B TMEM108 ADAMTS19 GP5 CD9 HLA-DQB1 IKBIP GEMIN7 RCCD1 FAM43A PPFIBP1 KRT222 GNA11 CRACR2B SIGLEC8 TAF1 RIMOC1 FRMD8 EBF3 ZNF619 SCN9A SYS1 CEP250 ADH4 CALB2 DNAJC10 RHBDL3 MARVELD2 SLC16A14 PLXNB3 RPS15A CD28 CTLA4 DLG2 ARHGAP23 PRODH2 RNF122 SPECC1 IDS RBBP6 FABP4 SMARCD1 VTI1A CBR4 U2AF2 SPESP1 ARG1 ZNF318 FAM162B TNNT2 NCOA7 MAFF AP1G1 ACR ENDOG SLCO2B1 ZNF428 PLAAT1 ARHGAP21 AKR1C4 SYNE4 CATSPERE LRRC41 IRS4 GANC FOXK2 KLK4 PALMD REG4 ZNF711 ANXA9 ACACB HOXA5 CLCA1 TSC22D3 SELENOH LCP2 BBLN ZNF582 PRDX6 ZNF138 PLCB2 CEP70 C1RL GLCCI1 DENND4C CREB3 GNG11 NEGR1 GAS2L3 ACER1 ZDHHC21 GLYAT OR2J2 AMBRA1 QSER1 DNASE1L3 RPS28 NPNT TRIM58 PPM1A COMT PHLDB2 SELPLG GMPR ALCAM HPS4 WFDC10B NEBL VPS35 TCHH TGM4 GRIN2A LIFR ST6GAL2 OGFOD2 SLC6A8 FXYD4 ERC1 PLSCR4 TOB2 SYCE2 PRKAA2 TNS1 XRCC6 SEC16B EMC7 SLC17A9 OSMR COL1A2 ZNF234 CLEC11A BMP8B CWH43 CA6 COPB1 PTPRG PHLDB3 MINK1 NR4A1 MAP3K14 RBBP5 CFAP61 TMEM156 PDGFB MTA2 MYO15B SLC1A1 RIN1 MEAK7 PATZ1 TPP1 IKBKB KASH5 PRR35 HACL2 CDC14B IQCF1 SLC25A25 ZNF33A ATP6V1C1 MAPK8 MCUR1 RASAL2 FGFR1 COBL ADARB1 VRK3 DMD DRD5 BCDIN3D SRRT IL6ST CNTFR MCF2L POLR1D USP43 SLC13A2 HFE APBB2 ACVR2B TEKT5 SYN2 DNAH1 SIAE SLCO1A2 ERAP1 STYXL1 FGD1 EEF1AKMT2 SPRYD7 RYR1 UBE2I FAM185A NPPB CFAP206 POLN FARS2 CRHR1 TLE3 MN1 PGRMC1 FCAMR CACNB2 IFNA2 PDCL2 DMRT1 PPP2R2A TMEM242 DBNDD1 ODAD4 AJAP1 TFAP2B PNMA3 ATF5 BDH2 MTMR3 EEF1AKMT1 PPARGC1B RUNX1T1 CDH7 VCL ACY3 OR5J2 SLC4A11 MIMS2 POU1F1 PARVB UBE2B AOC2 NR4A3 SFTPB CEL REEP3 COX17 ARHGAP6 CHAD CD164 CDH4 CTU2 TBC1D16 CALD1 LSM14B MTA3 TNFRSF19 TRIM3 BPNT2 VPS50 CDS1 IGFBP5 GMIP CTTN BLTP3A SLC25A51 GUCA1A C3orf22 STS UCN3 MORF4L2 RD3 BAZ1B CSMD2 FRMD4B DNAJC22 C1QTNF7 EPG5 TCF19 DNAH3 SNTB2 PPP1R1A ZNF589 RGS5 EMCN DHRS12 GAS2L1 U2AF1L4 PPP1R13L NSG1 WNT2B ADGRA3 FGFR4 SEMA6A MED25 ADCY1 EPHA8 SERPINB10 PARP10 BGN EFHD1 KIF15 HMGA2 DCAF16 KRT5 PDE4D BCOR MCF2 MYO5B MTBP COL6A1 BTBD9 DDI1 LGALS13 ZNF608 EMP1 XRRA1 MSRB3 CYTH3 PTGDS OSBP2 DYRK3 TDRKH ZFTRAF1 IL2RA TMEM185A ZER1 XK RAVER2 XAB2 CFAP91 HES1 SCARF1 LRIG1 ANGEL2 PRLR CCDC15 CXCL17 PRKAR2B NTPCR SMO ADAMTS5 AKAP19 ANKS4B RLN1 APOB ANKRD45 RAB27B MIS18BP1 EBP ZNF324 EXOSC5 ZNF256 TMEM97 SPG7 TWIST2 NR2F2 SNTB1 ZNF404 ZFP90 PAPPA ANOS1 MRPL23 PRG2 GIPC3 KLK13 CFAP68 TDRP CAMK1D NEK11 CHRDL2 SRI CARD10 FNDC5 KCNQ4 DMTN NPBWR2 CIDEC SEC61B ZNF682 TUSC3 JPH2 MBTPS2 MCUB F13A1 LAMA3 ZCWPW2 MAST4 FGF14 EDDM3A IFT122
Column: DataSheet2.csv--genes_Gene_Symbol

Genes (991): SHROOM3 TMEM45B ELK1 MSC CXCL3 FIZ1 SP1 TPPP RBAK CACNA1G SMIM7 TIPE3 ZNF384 SNPH SRC ARHGDIG GTSE1 CAMK2N1 BANF2 SLC10A2 TMEM185B CDKN2D ZNF808 IFI16 CPT1A LSM14A SMCP ALPL SDHB IKZF1 COPS8 GAS2L1 NFATC2 EXOSC2 SEZ6L PDE3A PABIR3 DHDH TFCP2L1 ENTPD7 SAMD11 KDM4B ATP23 UPK1B DR1 GPATCH2 BLTP3A MAN2C1 FANCC C3orf38 FCHSD1 CAMKMT ARHGEF28 AGAP3 CNTFR FCER1A COPE NCOR2 CTIF TM4SF5 CDS1 TTC28 ZBED8L FAM110C WSCD2 RHBDL3 PVR GPR82 SPON1 RIMKLB BRSK2 FTHL17 NXPH3 SPINK6 VANGL2 MAP1A MED16 KRT37 FBXO21 OGN PPP1R12B SLC30A5 H3C8 ADH6 GXYLT2 TLK1 AIG1 CD36 PPP1R15B ARHGAP31 MBD3 SLC41A2 ST3GAL3 FITM1 PLSCR4 SEMA6A TRIM71 SEZ6L2 SEMG1 NUSAP1 R3HDM1 HELZ2 LONRF1 PRLR PRG4 TEPSIN CORO2A ZMAT3 CMTM3 SPNS2 STIM2 GLRX3 MOCS3 LMF1 DLG2 IL21R GLCCI1 INSR UBA6 ACOX3 NYAP2 PAPPA SLFN5 FGF20 GLIPR1L1 KNG1 GOSR2 LPCAT4 HHIP NREP PTGER3 ZNF322 PMVK PLEC LRRC1 ZNF677 MDM4 TMEM60 TEX13A RSKR PREP NIPAL3 KCNG3 ATAT1 ST6GALNAC1 ZSWIM8 ANXA4 KPNA1 THSD7A TRMT10B CD209 FLYWCH1 TAF5 SH3BP4 PCSK9 DUSP19 MINPP1 SH3GL1 CNFN TOMM40L B4GALNT1 DCAF15 BCORL1 MYO15B LRRC8E SLC15A4 PWWP2A PTPN14 NLE1 MORN1 CASR IQGAP3 APEH TINAG SMIM43 PRR15 DUSP16 EPOP RBM33 ZNF93 PDHA1 CABYR HSD11B2 CD58 PROCA1 FCHO2 GADD45A C16orf89 KYNU ERICH3 BLOC1S3 PPIL2 GPATCH2L TMEM144 B3GNT7 HBB TLR7 SPECC1 MAMLD1 PGM3 EEIG2 RTEL1 CYP19A1 XIAP WDR48 TNFRSF11A ZSCAN30 LRRC27 PMF1 MS4A6E CLDN17 TINAGL1 PPHLN1 HMGA2 SLC67A2 SDC3 MND1 TPP1 TSEN15 NRXN3 ELF3 CHM PPM1D VMO1 PPP2R1B IGFBP5 KCTD1 PDZD8 NLRP2 TNRC6B NRG1 RBBP4 POLR3E FGF17 FHIT SIX1 CXADR ANK1 SLAMF8 PRDX2 TAT POLRMT C21orf58 KPNA6 DCAKD LETM1 CEP89 SMYD4 SF3B2 PITX2 LRP2BP RBBP8 ISL2 TSFM SHD KRT85 AKAP17A VSIG2 ARHGAP23 FILIP1L ZNF582 TNFAIP3 KCNA1 GFOD2 MAPK8 STEAP1 LRRC37A2 PNP CFAP54 GTF3C3 MEAK7 RAB17 ATXN3 CIZ1 CCDC198 CLEC10A NUPR1 ELOVL5 OSBPL11 TBC1D2B BPY2 KCNH5 SMARCA4 KLHL5 REC114 RFX4 TCF4 BAALC TLR3 GALK1 XRCC6 GLYCTK REDIC1 OGFOD2 PTPRF RYBP ARMH3 ATP8A2 HLA-DQB1 ANTXR2 RRBP1 VASH1 TMT1A RALGPS1 SLC27A2 ZNF853 MARCO NTRK3 ITGAD TFDP1 WDR76 DCN FAM234B FBXO32 CEACAM7 TRIM2 MOCOS LHX6 SUMF2 AP5M1 BRS3 EVA1B ABCB9 DAP PRMT5 PXDC1 FUT8 AMBP ADD2 INTS4 STC1 WNT2B MTCP1 ONECUT2 SFRP4 MTPAP GRIN2A CDCP1 RTF1 LMO4 WNT5B SYT11 IVL GPAT2 POLR2J2 TMPRSS12 BEST2 KRT2 PDLIM4 THSD4 BNIP1 COL6A1 DDX51 NSD2 AGFG2 IFT56 SMOC1 SLC71A1 ZRANB1 ANLN NEBL GRAPL SPRED2 DAPK2 GSDMB ODAM CA5A HLA-DPB1 LAMA3 CD9 ZNF559 FBXO2 WDR26 TWIST2 SPPL3 PIAS4 NPBWR2 CTTNBP2NL PEX3 H2AC8 PPP1R3B MCF2L GATA1 BAZ1A KDM3B EEF1AKMT1 AANAT FKBP10 ETV3 SPATA7 IBA57 C1orf56 RAD51AP1 ACCS LIMK1 PTP4A1 TTLL10 HECW1 RAD51 SAR1A BMERB1 PLA2G6 FHOD1 KLK10 CARMIL1 IRS4 MTIF3 MR1 ZC3HAV1L SMC4 KCNJ4 ZNF780B ESR1 NPRL3 IFI27 ARPP21 IZUMO4 ADAMTS19 SHISA3 LZTS1 DUSP2 AGO2 STEEP1 ZC3H7B IL12RB2 TMEM37 NPNT SLC9D1 STOML1 JCAD PLIN4 CLDND1 CDH6 OR2J2 MYLK C1QTNF7 DCAF8 VTI1A SCN9A BNC2 CCDC61 LRP8 HRH1 IFT74 SPTSSB EFHD1 TSC22D3 NEO1 EREG FCF1 COL4A1 IFNA2 ZSCAN12 COXFA4L3 CCNG2 SPRING1 SIRT5 TIPARP H6PD RPTOR MTAP CDK12 MVK XK STARD10 RBM48 ZNF598 CD160 C9orf72 DPYSL5 TM4SF1 ERGIC2 LRRC41 WDR41 IFT80 BOD1L1 NOBOX NAB1 ALS2CL CRYZL1 EML3 TMED3 BMP1 MRAP2 TMEM39B PLG CLDN23 LY75 PCNX2 AVPR1A RFWD3 DPT GNAT1 TRIO MAN1A1 RNH1 TCAIM ZFYVE26 CFAP53 ZFAND5 FAAP20 ZNF600 RAB40B NGB BTRC DCT CHEK1 SLC24A1 SLC6A12 PLXNA2 ARL3 NHERF2 SYNE4 CLPB SLC44A1 AREG NBEAL2 NEMP1 CCNYL1 RANGAP1 PGAP2 SERAC1 EFNB3 ZNF717 SETD5 LCP2 TIMD4 VN1R5 AK2 SLC36A4 GLIS2 CHST13 ARL5B TRNAU1AP FBXO9 PLEKHB1 NDUFA10 ANO2 PATL1 YPEL4 DNAH10 TRPM1 EPS8L2 HOXB2 PCDH10 ARHGEF12 BCAS4 GSTA4 IL33R TIFAB PRLHR ZNF577 MATN4 TMEM108 SRSF3 TGM2 POMGNT1 BPNT2 DHODH HPS4 TEAD3 IFT122 FIGN TAGLN2 TBC1D9 H2BC17 PTPRG WAPL RUVBL2 GPR45 PTPRB NFE2L2 CDH4 MAP7D3 EML6 NSG1 NEK11 SCRIB PLEKHG7 CD59 NIPSNAP3B KIF1B CRYBG2 CFAP65 MIS18BP1 CFDP1 FBXO34 YIPF2 CFAP119 RBP7 KCNRG FBXL5 UBE2I FMNL2 SAMM50 RHOJ KCNAB1 CDK17 TENT5B NFIA P3H2 RUNX2 SMPDL3B CHML ZNF746 EEF1AKMT2 TAP2 PLA2R1 AIM2 PGAP6 OXCT2 FKBP7 KLHL13 MEIOC RORB TENT5C SIGMAR1 SYTL5 SYT5 PTGR3 PLPPR3 TUBB2A PERM1 RUNX1T1 PIK3R3 VNN1 KHDRBS3 WARS2 PCDHAC1 GPRIN1 OSM ALLC PLIN5 BMP8B FMNL3 APC ERBB4 PRG2 COL12A1 TRPC5OS CCNB2 FBXL8 IGF1R HR NOX1 AURKC DNASE1L3 IL38 DST LNPEP STK17B ZNF510 VSTM2A DLG3 PEX5L FASTK SFXN5 TNFSF11 PCDH11X CDC5L EDC3 PERP BGN FAM229B GTF2H5 EPB41 CSHL1 PC SSPN TMEM151A SSX1 CAPN6 THNSL2 ARL6 PITPNM1 SCUBE3 DSCC1 ST6GALNAC4 CCDC9B METTL26 RNF125 ASPH CENPO ATG13 LRRFIP2 ZDHHC14 HSPB2 PAPSS2 LEAP2 ZDHHC2 MPPED2 ZNF71 SEMA3D PKP4 UBR4 GPR176 APCS RSU1 CDH24 CACNA1F SHANK2 FMN2 NTN3 HOPX LCN8 IPO13 WDR72 ERICH1 EPPK1 BRINP2 FRMD4A GGA1 TFDP2 RPL37A THY1 TAF6L S100A13 BOC VWA3B QSER1 MTHFD2L AGBL5 GOLGA7B RBPMS FGF14 NDRG4 PIGT ADGRV1 SUPT6H ATRN TSPEAR KSR2 MXI1 STAB2 SERGEF DNAH5 VSIG4 TCL1A MEPE PBX1 TKFC ETS2 PLAAT2 UCN2 CCDC62 ABHD16B PAX8 PRDX6 SERINC2 TBC1D24 PDE6A MAP3K20 CSPG5 CHD7 TBCEL SLC13A4 OR2L2 TRPS1 ITM2C ZBTB40 H4C8 HCRTR1 RPS6 C6orf52 RBFOX1 TM4SF18 EYS NBPF3 SMIM31 MRAS ANKS1B APOA1 HES2 ZCCHC4 ROBO4 RD3 SERPINH1 ZNF311 ST8SIA4 TUBB6 POLR1E TRPC4 GPRIN3 NFIC HSF4 SOS1 LALBA KDSR MAU2 NAA25 PDAP1 FOXG1 ERBB3 RUFY3 IAH1 C6orf58 MCOLN3 CEP128 GPM6B GREB1 CDC26 SLC35E1 CARS2 SAMSN1 TCF20 PTPMT1 SYS1 OTP PDK2 FBXO28 TMEM45A PATZ1 PRR22 SLC4A11 PDE4D DZANK1 TCP11L2 PLEKHG5 SRSF6 PHLDA1 KRTAP11-1 L3MBTL1 EBF4 FOLR1 DAB2IP SLC41A3 MRC2 U2AF1L4 FUT6 SLC38A10 SOCS1 ESCO2 MUC4 GH1 MYH15 UNC45B RASGRP2 NSD3 TXNL4B SHC3 CTRC ITGB3BP PDZRN4 GPRC6A HIBADH TRNT1 FOXRED2 PTPN9 LPP KCNJ13 SLC7A1 POLM GALNT13 APOL6 DSG2 CYP2C18 FAM9B KCNJ3 RBMS2 LAMA4 ALG2 VAPB ORAI2 MLANA XYLT2 PTPN11 RPS28 AOPEP SLC12A4 MRPL19 H2AC25 FTH1 VPS35L VPS26C FBXL12 JUN RNPS1 CLIC2 TMED4 GYS2 TMEM80 TTC22 KREMEN1 SIAE NLN NEK7 KCNMA1 NFX1 PIGQ UBASH3B TEAD2 MARK4 VXN C2orf72 ZNF362 SHBG CIMIP2B GLI2 PACRG REEP3 TMBIM4 TMEM273 SLC2A4 SLIT3 SEL1L CAV2 PPP2CB PRSS12 PAX3 KRTAP19-3 COL5A1 TAB3 COQ8A GSTCD NAPG KLF12 ADH4 GRIA2 BCAN SMR3A CDH26 ZNF569 CD7 GFRA4 EIF2S1 CIMAP3 OPRL1 NXPE1 LUZP1 MAP3K7 THRB EHMT2 CDK13 PIAS3 PRELID3B PARVB CTU2 FBXO22 FOXK2 ESPN TNS1 EHD2 BYSL MAST2 ITFG1 BMP2K HDAC6 RNF213 IQUB CREM ABI2 AFG3L2 DNAI4 NPC1L1 ADH1B CDC42BPG GRPEL2 GPRC5B PPM1H RC3H1 RARG SPEF1 FGD1 VKORC1L1 PKD1L1 ARFGEF2 DEFB124 BUB1 TTC39A PM20D1 DRC11 GGA2 PTPA JRK ZDHHC22 CCDC149 CITED2 MTUS2 YTHDC2 PARVA SDAD1 CLCN5 ANKRD26 TNNI2 VAMP4 FOS CYLC1 PYY MDM2 PNMA3 FN3KRP
Column: DataSheet3.csv--genes_Gene_Symbol

Genes (1682): BRAF LMNTD2 NEXN OLIG1 GPR155 INSIG1 MPHOSPH9 PFKFB3 TAS2R40 PIAS1 TTLL10 AKAP19 DNASE1L3 RUSC2 KPNA6 TACR1 EIF2AK2 NOG SERPINE1 TLNRD1 ECHDC2 GLI2 CALHM5 FABP4 CDC25C IFT80 PDE6B WNT2B PTPN3 MPND SIPA1 MAD2L1BP RD3 ZFR2 DNAJC13 MEIOC C4orf33 MFN2 TRIM69 REC114 CNTN5 PARP15 SLC17A6 FMNL1 NXPE1 TPM2 SNRPD1 ZNF440 IL15RA TRIM58 ZNF582 RALB KAT2A LRRFIP1 TMF1 RALGAPA1 RYR1 HMGCS2 CXCL3 ATM CCL8 CTTN TDRP HCRTR1 MGLL DNAJA4 MGARP FBLIM1 JADE1 EIF4A2 CD160 MOSPD1 PSMA2 RAC1 TFCP2L1 SLC25A28 SAMD9L MMAB SDHAF1 TRIM14 NR2F2 VTI1B MYO7A NBEA SMIM3 TENT5C MRGPRX3 GPR82 KMT2D GTPBP4 ASB10 MANEA USP7 PGK1 SUPT20H FANCG TIFA VCL LAPTM5 SUMO3 GCDH PDE5A MRPS21 ROCK1 KIF5B FAM209B MOG SLC18B1 YTHDC1 TXNIP CHPT1 CDK2 XPNPEP1 CSNK1A1 RB1 PDE4D ADCY3 SMPD3 DNPEP SLC4A11 TMTC3 KLRC3 TMEM259 IFIH1 COL1A1 UNKL DOCK4 NKAIN4 ANXA3 CYSLTR1 KCTD15 CLEC1B EFCAB14 TNFRSF13B VTA1 DAAM1 CTIF BGN CETP MMP20 GP1BA EXOC7 TNFRSF11B IL1A TMEM185B SPATA12 EPHX3 MACROD2 AMOTL1 FAN1 TRABD2A ABCG1 KIDINS220 BTD CCRL2 HIVEP3 ENY2 CDH22 PAX7 PCSK5 MCMBP TTC28 FAAH KAZALD1 HOMER2 PLD4 PGBD2 LCN2 CDK13 SCAF4 TEFM NEFL DENND10 MRPS15 DNAI4 COPB1 CEP68 CLIC5 ATP6AP2 FBXO9 JAK2 FAM229B TBC1D5 TIGD3 EPHA8 IRS4 MND1 ING5 QDPR KCNMB4 DNMBP STK4 FST SELP RHOBTB1 NUDCD2 TCP11L2 CD84 NCOA7 FBXO7 CCDC122 BCL10 MBD2 SLC2A13 MLLT10 IDE KIR2DL3 TTC33 BAZ1A NDRG1 E2F2 BMP6 BMP8B CYB5R3 PPP1R3F ZBTB20 GET1 IQGAP2 VWF STAT1 ALOX12 FBXO11 P2RY4 TMEM174 FANCF TAF9B PTGS1 ITGBL1 COQ5 FOXP3 SLC6A4 RAB35 GNA11 PFKM PID1 CDX2 MYO1C DYRK3 ITIH4 GMFB ZBTB49 CLN6 VASH1 SNTB2 HP1BP3 ARHGAP6 TAP1 AP5M1 GRM1 CDS2 EPG5 GUCA1C HYAL3 ALAS1 BSDC1 GRIA1 PHKG2 IFT57 DCT ELOVL7 SCAF11 AMFR ALKBH7 NAA16 BDH1 TBC1D8B TOMM40L FBXL17 RHOBTB3 SNX13 EDN1 ZNF852 NDE1 CDC20B KLHL22 PARP11 PRUNE1 ZNF438 NT5M CRIPT CRAMP1 SMIM31 LRBA MDM4 SLC25A24 ADAMTS5 DMTN ANAPC5 PRDX6 YOD1 FBXO45 CYP19A1 TTC39B CDKL3 NECTIN1 RUFY2 ABHD10 SUSD2 UBN2 ANPEP GCC2 SLC6A20 TFE3 AGER SPX SLC5A10 WASF3 MYLK4 SLC41A3 HAUS2 ZNF354C ARG1 NOVA1 TMEM37 FLYWCH1 PARD3 ZAN GPM6B BRD4 ADIPOR2 MCEMP1 LCN8 PPM1L ARNT TRIM2 PHF20L1 ACACB CAP1 AKAP10 RHBDL3 TMEM267 OTOGL CBFA2T2 OSMR SLC27A4 ICOSLG ADSS1 EIF4EBP2 PSMD14 SYNJ2 PSMC6 MOB1A REEP3 YIPF5 TMC8 KCMF1 BAK1 SLFN13 MT-ND4 FAXDC2 CHRNA5 MALSU1 BBS2 SCYL2 ZCCHC7 MAPRE2 C11orf96 ATP6V1E1 FBXO10 VPS13C ANKRD22 ANTKMT TRAF3 SCN9A HSPA13 FKRP SH3BGRL2 GGCT ARPIN IGF2BP3 DLG1 GP5 GNG11 SOS1 GPRIN3 NRXN3 GNPTAB ULBP2 HSPA4 MAP2K2 SMAD5 TTBK2 NOP53 PGRMC1 BRAP CCDC144A TMPRSS12 TOR1A NCKAP5L DGKG ACTR3 COL18A1 ZFP36L2 PHF20 ATF6 MYO3B GRM5 ZNF319 FAM110C UXT KRT8 DKK2 TMCO1 POC1A DYRK1A KHDRBS3 NRG1 GADD45A TLR7 SLITRK6 PXMP4 OLFM1 GLMP ETV6 ANO6 EMC3 PSME1 GYPB GPR34 ANKFY1 SLC35D1 AKAP17A SLC25A51 FYRD1 KRT2 FAM186A SACK1H SC5D DNAI3 LRRN3 EFNA4 ZNF880 LUM ZNF777 HTR7 FCER1A ISCA1 SAMD4B MYO15B DENND5B STON2 NUP210L ZNF75A KIAA1549 SSBP2 KANK2 PGAP2 CLDND1 KIR2DS5 CDC14B EIF3M EPHB1 RNF125 TMEM242 CHD3 DNAJA1 SON ABHD16B CCDC88C COPS2 MFAP5 ZNF627 ZNF654 CLIC4 TSLIG3C MRPL43 NR3C1 ALG14 SLAIN2 DCTN6 MARCKSL1 AGAP4 KIF17 NGDN TCF7L1 MAPRE1 EMC7 ANKRD13C SHOC2 OSBP2 TNFRSF21 PSEN2 MPL TEX13A GHDC ALPK2 SLITRK5 WDFY2 HBD LTBP1 SPINT1 TPM4 SH3GL3 NT5DC3 TNNI1 TSPOAP1 SLC60A2 CD24 CHLSN PAPLN HELZ2 PTPN2 GAD2 SCUBE2 ICMT OGA CCDC177 PPP1R14A CEP104 SLC9A5 HOXC12 AP2B1 MED25 ITGB8 RAB21 NEDD9 MAX PPM1E NAA25 LGR4 CMTM5 PTP4A3 CPSF2 NPVF DMWD REG1A NSMAF RDX ZNF335 KLF10 RBMS3 LGALSL SLC22A17 COL5A3 THSD4 LRP1 SMAD4 PPIC SPARC PANK2 SCN8A ZNF346 VCPIP1 LONRF2 NRSN1 ZFAND5 AAK1 CYP4F12 C1orf115 NHLRC2 SPATA18 ACSM2A SPRED2 MAJIN JADE3 RAB27B TMBIM6 DLX3 UBL7 CAPN1 LAYN ARHGEF9 CRIM1 TPP1 DCAF16 HECTD4 PAPOLB PHOSPHO2 PLOD2 NFE2L1 DDX52 HSPA12A ZNF331 OXCT2 LSM2 TACR2 SAMD9 TRAF4 FAM20A DENND2C YPEL3 COPB2 FSTL1 PCDH7 BOD1L1 SLC30A5 NDUFS1 TAP2 MYCT1 GATC ADAM10 PLEKHG3 UGT1A6 HK1 HIPK2 ITGB1 VTI1A PSMD12 CSAD GK5 USP25 TRIO SZRD1 TM4SF1 TBXA2R MEGF8 GPD2 TNRC6C ABCC4 MAP3K13 APC ZNF207 NUP153 EGF ITPR2 KLF16 ITFG1 LAMP3 CFAP54 GRAMD1A OR2L2 ERP27 CEPT1 PTEN LPL MAP7 SERPINF1 NAT1 ERGIC3 RDH11 TAF15 MTHFR FAAP24 CHST2 RAP1GDS1 MTDH KLC3 COPA ZNF25 ADH1C PXDC1 IFI27L1 EHF PRM3 SLC35D4 ZNF605 HTR4 WFDC1 NRAP ZDHHC18 RPRD1A LPAR6 AKR1C3 GUCY1A1 SCAI OLFM4 PRMT2 DNAH17 CHST8 TMOD1 SLITRK4 TBX10 TMEM161B CFDP1 TRIM40 UBE2H CCDC61 KRT10 TMEM140 STARD5 HERC4 RAB11A CDC42 ZBTB7B TNPO3 MDM2 PROSER2 NMI CRACD NACA GDAP2 EEF1AKMT1 CAMP MMP11 USP32 NKAPD1 CLINT1 AKT2 GPR174 VNN1 LAMB4 TPM3 PRKAA1 FMNL2 HEMK1 VAPA C19orf33 SNU13 CTDSPL FZD5 ZNF710 EVPL LIMK2 NSD2 KLB POF1B KCNJ10 MDN1 ARHGEF12 ARL14EP APOBEC3B FKBP1B ANK1 CYB5R2 CTRB2 SLC2A4 CDC25A PDLIM2 PRSS55 SP110 MMP1 PLXNB3 PDS5B TACC2 TMED8 C3 NSA2 JAKMIP3 BTN2A1 SAV1 SEC14L5 IMPG2 SORL1 CDC42EP3 LGALS2 MAN2C1 QPCTL GMPR SLC8B1 ADH1B XPO1 ZNF775 PCOLCE2 THYN1 ERBB2 HSCB NFIB NET1 DBH KLRF1 MPO ITPR1 MAFF ACACA STX11 AP1G1 SPTBN1 FSD1 MLLT3 KLHL5 AP5S1 TGFBR1 ABCA7 GRAMD2B SIK3 SOCS3 RAD21L1 TMCC2 PPHLN1 EPHA4 ITGB3 MPPED2 AREL1 SFXN5 LRRFIP2 CNTFR SKIL EXOC4 DCAF8 MT-ATP6 OAS3 POP5 ADRB1 SOX6 LMF1 RAB2B EDC3 TAS1R2 HP AFG3L2 CR1 NLRC5 HSPA1L RNF213 CEP57L1 TUBA1C MICB C3orf38 GDE1 LPIN2 C1GALT1 TNRC6A PEX3 CTSL PPP6C KRTAP5-2 RSKR GFOD2 GLTP AAR2 PLEKHM3 PIWIL1 B4GALT5 YIPF4 TCAIM QSER1 C1orf105 MATN1 MTSS2 C1QTNF7 WDR90 SLCO1A2 CBR4 SPATA31C2 RAB6B CAT PCYT1A TEX101 GHR CORO1C ZC3H8 KLHL41 TOP1 PTPRB MRC2 FGFR1OP2 PDE6C SLC39A8 PALM3 SPTBN5 RPL11 CD177 SLC2A8 PIK3C2A ZNF555 TRAF6 LPAR1 LMLN TNNI2 APBB1 SRC ADCYAP1R1 MLYCD WASF1 SLC25A20 VDR BPTF RNASE3 N4BP2L2 ARRDC3 PRKAR2B RECK RGS18 PKHD1L1 ADAMTS15 KCNQ2 POLR1E DDX11 MECOM CEP89 DHX34 ZNF785 AZIN1 LRP12 EBF4 IGF1R RBPMS CDC42BPA RASAL2 GZMB DNAJC5B RPL38 MR1 MGAT2 TTC32 RPL36 PDE6D SFT2D3 ACTR10 LRRC34 MAOA LAMTOR4 ZBTB7A RETN DRD2 ESM1 CRABP1 SEL1L RIMKLB MYL6B HTR6 PELI1 FAU KCTD1 KIZ LAMA4 CALD1 FUT4 MSANTD3 SCARF1 ARMCX6 GYS2 SMARCC2 UBR2 ELK1 EYA3 MCUR1 SMTNL2 RAPGEF3 OTOS PELO ZSWIM7 EXOC2 NDRG2 TRIM45 COL8A2 SHTN1 SEZ6 PTPN13 KCNMB3 GYG1 RTN2 SYNJ1 TMEM52 BECN1 LGALS12 R3HDM1 COL4A3 BEST4 FBXL5 KHNYN RAB10 CCDC40 NBAS MSX2 WDCP DPH5 VAMP1 RBBP6 CAV2 EPC1 GOSR1 KIF3C CDKL1 TCF3 OASL CDK10 SUCLG1 GREM1 SDK2 NAP1L4 TRIM61 EIF3K ARID2 ALPL ARHGEF2 P2RY14 NPAS1 TMEM40 EFCAB13 GALK2 PRKRA CLRN1 MAN1A1 RNF11 ATXN3 SLC16A10 TRPM3 BOC TRIM27 WDPCP LYRM4 CCN4 VWC2 CEP43 TRIM41 SLC7A6 PPP2R2A ABHD6 BTRC EBLN2 GRAP2 PIERCE2 AKAP6 KIF5A TRIM3 FOXA3 CACUL1 ANKRD33B ARHGAP18 LRRC59 TMEM63C KIR3DL3 ATP9B EDNRA GFRA2 ZNF521 AIPL1 ZCCHC3 CDKN2D KRTAP13-1 FRMD4A TFPI FCN2 LZTS1 TAT SLC23A3 TYW5 FHL1 BCL2L11 KCNB2 KCNA2 PCGF5 IKZF1 RNLS FOXD1 TUBA4A CSF1 SPMIP2 ASAP2 MACF1 TADA2B NAB2 CUL4A XK DAB1 ADD2 HOXA10 POLN F13A1 KRT31 PRUNE2 SDHD GM2A CA12 CLU RABGAP1 RRP12 CWF19L1 TCAP PDPR MKI67 C1orf52 TPBG ZNF318 SLC17A3 SRSF1 LTF DMC1 STX3 MBLAC1 CHD2 RAB20 ZNF682 MTRES1 PIAS2 FNDC5 ATP11B SLC26A6 PGM2 SEC16B MTURN TMPO TNRC6B KRT73 NCOR2 SLC19A2 COA7 ITGA1 SAMD4A CBLB NDFIP1 SPTY2D1 INTS7 HTATIP2 CLEC4D ZNF502 ACRBP GAS6 SLC5A9 KLHL3 PBX1 PRRG3 CHML ATP1B3 BEND7 LEPROT DOK4 P2RX7 ZBED4 STOM HCN2 DYNLT3 MUC1 RSU1 C3AR1 CAPZA2 DLC1 SUPT4H1 NEK11 TRIM62 ENDOD1 CXCL11 OSBPL8 ATAT1 BEX1 PDIA6 PHIP RBBP4 ANKRD12 CEP15 LRRC37A3 ABCC3 C1orf56 ZNF579 GRM8 EGLN3 ROBO4 PBLD REV1 TUSC3 SNAPC3 DSG2 SCN11A FAM162A HDAC3 POLR2F PFDN5 CES2 INTS4 VPS41 FRA10AC1 TMEM212 AP1S1 ZFP41 SPCS2 CAMK2G CMKLR2 ARHGDIA OLR1 BNC2 BRMS1L SCLY HNRNPU EXOC6 LDHA PRTFDC1 MYH7B KLHL24 TMEM163 ITGA2B TBL1X CMTM6 SP3 SMOX AKAP1 EEIG1 FARP1 REPS1 TMEM200C ZSCAN30 PRELID3B PML SQOR MYOF AMER2 DHRS2 SLC29A2 TRMT10B KLHL8 BAZ2A TMEM200A SPATA19 TPRA1 MAST2 ZNF789 SBF2 AKAP13 SLC6A13 ALOX5 EGFR ABI2 MYBBP1A POLR1D RUFY1 POLR3E EAF2 SGK2 NRM SATB1 UBA52 GLA TRIM7 SLC1A1 RPS27A NSG1 PCDHAC2 PARVB DCAF7 ZFP90 SNX21 POM121L12 IFIT5 GSTA3 PIK3CB ATOSA WSB2 EIF4E3 CEP152 TTC5 TM7SF3 BPNT2 E2F1 BBLN CD36 ABHD18 F8 CA1 GAS2L1 RAB13 TCF19 NUSAP1 C19orf12 TMCC1 EFR3A USP46 ANTXR2 KCNA4 NCOR1 UNK PCDH9 U2SURP SPATA6 EXOC5 DERA CPXM1 ZNF830 BATF2 CACNA2D3 HCLS1 SYS1 ZDHHC2 PLGLB2 DPCD ARHGAP1 SLC25A15 PLAAT1 GPM6A ITGA8 PF4 FAM234B ITGB5 SERGEF COL7A1 CUL1 RNF130 PANX1 MRPL38 EPSTI1 TMEM9B FLCN ANKEF1 SEMG1 SYT9 DST COMMD6 AFF4 NOL4 ETV3 DDX42 RIMS2 SLC12A4 POLR3GL CIMIP2B NR1H3 PPP1R2 ITLN1 NCAM1 ASB14 ZNF503 ZBTB37 DLG3 CXCL14 CDCA7 SPAG1 GALNT2 SIGLEC8 INMT ZNF274 SLC25A13 CAPN2 HS1BP3 IP6K3 ABI3BP RPL24 CNPPD1 ASNS TLX2 CHM ARSB TTLL7 KDM4C NPAS3 TNS1 TMEM71 NPBWR2 PSD3 EMILIN2 SZT2 DIDO1 L3MBTL1 TWSG1 TMEM176A MCF2 H2AZ2 ZHX2 PLCH1 FXYD3 PLIN2 CFHR4 FANCI FRMD3 ST13 ATP6V1H NOPCHAP1 KRIT1 FNBP1 PSMB9 PARP9 LYPD5 SLC25A43 CTSA DIP2A HHIP RIMOC1 HGD ATP5F1C FAM185A CEACAM1 ERICH1 CMTM3 IL2RA KRT7 STOML1 MAP3K20 SLC37A2 CEACAM8 ITPKB IFT74 CSTF2 TAF6L SLC44A5 SPG21 ZMYND8 CDK14 UBQLNL KIR2DL4 PROS1 NEFM MRAS TOX3 COQ9 ORAI2 FBXL8 CRISP2 ERICH5 SYTL3 DEFA4 TGFB1I1 GEMIN7 USP13 NSD1 PABIR3 TNFSF4 CSNK2A2 THBS1 HSD17B14 PIGB TMEM68 KLK13 TREML4 KANSL1 ZNF853 SNTB1 FGF5 AIG1 FBXO28 AGBL3 WNT5A RPS15 MOAP1 CCDC159 GLYCTK CNGB1 RNF145 CAPRIN1 CDC45 TASOR2 PANK3 TXK DRC9 TMEM151A UNC5B POLD2 SLC24A3 BRS3 KCNC1 TIMELESS PALMD CD7 PAQR4 ODAD4 TCP11 PCDHGB7 MTAP PDCD6 HLA-DOA UBE2W INTS1 PHLDB2 MRPS25 OSBPL10 EPS15L1 GART TCL1B SRI ALCAM ZNF493 DMXL1 RPL7 BCDIN3D MIA2 NELFCD INS FCF1 LCN1 ADAR CNIH4 KCNK3 PDE3A JMJD1C CCDC7 OLAH FTCD CLCN3 CCDC97 CD164 SNRK CRISP3 CLIC3 C21orf58 NME7 UBE2I HRK ATP6V1C1 HEMGN GSN SLC35D2 PRKD3 PEAR1 SPTLC1 LRRC1 DDHD1 ADCK5 PDE9A TMCO5A PAG1 NEDD4L MPRIP DTNA YIPF6 ELAPOR1 PKP4 FCGR1A NFATC2IP SLC2A5 MMP8 MVK CCR2 SLC37A1 RBBP8 SMYD5 HERC1 GIMAP1 ADAP1 DPEP2 TOGARAM2 NRCAM BTBD7 ZMYND12 U2AF1 AIM2 ZBTB46 SLC71A1 ZNF618 OFD1 ABCC12 G3BP2 MYLIP MED29 DSC2 PHYKPL COX7C ZNF71 BIRC3 SRCIN1 ESAM AGO4 SRGAP1 SLC15A4 RALGPS1 HELQ VOPP1 KLF9 KRTAP9-3 SLC16A1 PLTP CCDC6 ACOT8 NME8 ANP32B AGFG1 CEACAM6 STMN3 H1-3 SPO11 COA6 PERM1 GBP1 ZCCHC14 KLHDC1 FBXO43 FXR1 CCDC13 C9orf57 MC5R SH2D1B INHBA LAMTOR3 ZSCAN9 DNAJB9 RPL18 ZMPSTE24 CD274 MATN4 SLAMF8 MSH4 LMAN2 UGCG ZNF165 C1S PITPNC1 TOR1AIP2 ELF2 GUCY1B1 SNRPE SWT1 FITM1 KAZN SPATS2L ADAMTS4 RPL35A REV3L OCIAD1 LCORL TGOLN2 ACVR1B FBXL20 TUBB1 HPS1 ZNF397 ACSM5 SCARB2 RASL12 EFNA3 PRKG1 TMIGD2 MAP2K7 C3orf52 RPS24 CDC40 LPP PSMB2 ZDHHC17 YWHAG YME1L1 CABP1 GFOD1 BCL2 ERCC8 SMAD6 THNSL2 ABLIM3 ANO5 TRIP12 ATP5MC2 GRAPL DAB2 SEC63 SH3PXD2B WARS2 EFHC1 RAD51 TPH1 CTC1 MDFI AKAP5 KBTBD8 ACTR2 ZNF506 RNF208 TMEM70 PLAT WNT16 TOB2 ZFR PTCRA CD9 BRCA2 TACC1 PPP1R15B SHBG SPPL2A MINK1 CFAP69 CAMKV HOXB2 RFX4 KIR2DL1 NHLRC3 KIFC2 SLC25A40 TAMM41 ERAP1 SMOC1 ANXA4 CYB561 SP1 SNX16 SMG5 BMPR2 PFDN4 TNF PRRG1 PDLIM1 FBXO22 DPF1 CLDN17 RANGAP1 TWF1 TTLL5 ATP23 ATP5MG MRTFA GP6 PTPN11 SH3D19 CSMD2 DNAJC18 SEZ6L2 ATXN7 ACAT1 PRR22 PIM1 VWA5A TTC7B TRIM33 ADRA1A CYP1B1 TMEM97 BICD2 UBASH3B
Column: DataSheet4.csv--genes_Gene_Symbol

Paper: PMC12127151 (part 1 of 2)
